Paper: PMC6619814
Gene lists read by software from the paper's tables and supplementary files (Rummagene). Names were converted to human gene symbols, whatever the organism studied; row order is not kept.

Column: pone.0219602.s002.xlsx-Supplemental_Table-Unnamed_1
Caption: > 1.65 and identified by at least 2 peptides in EVs from specific sources (**S2 Table**)  Pairwise comparisons of proteins present in extracellular vesicles (EVs) and their respective Z-scores.(XLSX)  Click here for additional data file
Genes (1901): VPS29, CC2D1B, IMMT, COMP, ELOC, SMG1, TNFRSF11A, HSD17B4, VPS52, GOLPH3, RANBP9, OTUB1, NARS1, ITIH2, EML2, LTF, PNP, MAP7D2, XIRP2, RAB5A, DAZAP1, SH3GLB1, NAPRT, CRYL1, SNX17, RPLP0, DIS3, SETBP1, LRRC47, F13A1, RAB11B, CTSH, MSTO1, ANPEP, YWHAQ, KRT5, GET3, NOTCH3, PRXL2B, BIRC6, PRDX6, GSDMD, ARPC2, PSTPIP1, EIF3H, SNX3, ITIH4, RPS8, VASP, SERPINF1, PPP2R5A, APP, PPP2R2A, UQCRC2, LCAT, DPYSL3, PXK, DOCK2, ZFR, YWHAB, SLC44A1, PSMB1, AP1M1, CILP, LAMTOR1, RAB5B, MAPRE1, NAGA, THOP1, FLNA, PIK3CD, SCLY, GLG1, UAP1, GOT1, SIPA1, MTHFD1, APPL1, ILF3, LGALS3, PPP2R1A, TWF2, CTSZ, ARPC5, VPS28, SNX27, APMAP, FBXO30, GFUS, RPL15, RPSA, BLMH, EIF3B, ACTN4, WASHC5, RAB3GAP1, MYO1C, RPL8, SYK, MAPK14, HPRT1, MYO1E, ATXN10, PPP1CA, LRCH4, GLRX3, XPOT, HSP90B1, ACO2, SPTBN1, RIPK3, NCKAP1, TES, GSTT2, PCBP1, PRG4, MFGE8, SGTA, TLN2, SACM1L, ENO1, RRAGA, NME3, PTPRD, RAB1B, CEMIP, GALNT6, RAB10, DDX6, PTER, GNAS, EEF1B2, PRKCB, THBS4, MMP12, AHSG, GPNMB, ACTA1, GBA1, CBR1, AMPD3, CPN1, PRRC2C, EMILIN1, PGK1, CUL3, GDI2, EPHX2, TRIM25, CAD, ARL8A, COL11A1, FGL1, COMMD7, TNRC18, POLR3B, NUDCD2, SH3KBP1, CTSO, MTPN, EXOC8, TF, IARS1, RAN, NOP56, APLP2, KHDRBS1, SEPHS1, EXOC3, PCBP2, GMIP, PA2G4, SND1, DDX39B, PLCG2, VCL, ATP6AP1, VCAN, MYO1F, CD9, INPPL1, PADI2, DUSP3, BTD, WIPI2, NSUN2, PLD3, TBC1D24, NUDC, RPS7, PYGM, RUVBL2, RPS5, ARAF, NCSTN, TUBB6, HSD17B10, GPRIN1, PSAT1, YWHAH, PPP6R3, ARL1, EIF3L, ATP6V0D1, RPL12, HK3, TUBA4A, LRBA, TRIM68, RHOA, ACADS, BROX, EIF2B2, SF3B6, CAP1, AP1G2, SLC37A2, C1QC, NPEPL1, YBX1, WDR91, KLC4, EIF2A, RPS17, RPS18, PCSK5, GSN, FGB, MRC1, POR, HSPA13, SORD, PSME2, DCTN1, CSNK2A1, DLGAP1, MVP, MGAT5, NUB1, P4HA1, MYO5A, LTBP4, BAIAP2, UROC1, OGA, MYBBP1A, ANXA1, MTOR, CLUH, ITIH3, RPS4X, STXBP2, NEU1, RPL23, KIF20B, TRIP10, CRYZL1, CTSA, HSPBP1, RPL18, COMMD9, UGDH, LGALS3BP, MPEG1, HEATR5B, GSTM5, LOX, ARHGAP17, CS, RNMT, NUCB1, THRA, PSME1, CTSB, SMPD1, CPNE4, HNRNPA2B1, RARS1, STXBP3, IGF1, RACK1, GSK3B, VWA5A, OXCT1, PCYT1A, F5, PSMC6, NUDCD1, DBNL, NIBAN1, SEMA4G, PFKL, SQSTM1, PTPN6, PAH, IGFBP1, PABPC1, EIF4G3, PRKDC, SH3BGRL3, ARPC4, NPTX1, ATP6V1D, DNPEP, ABCA13, ITGB2, ANKRD6, PSMB2, RPL6, HSPB1, RENBP, OPHN1, UBR1, KRT17, NT5C2, EEF1D, TARS1, ARHGEF2, GPS1, PSMB5, AMER2, TKT, NAV1, KIF23, ABCC3, A2M, PTGR3, FSCN1, CAPRIN1, SNX9, ECE1, PPIB, RGN, BRK1, C8B, DYNC1H1, ALDOB, EPB41L2, HHIPL1, SHOC2, GPX4, SNRPB2, MMP19, PNKP, GLUL, DDX17, CORO7, ELMO1, NAE1, HNRNPA1, NAGK, SYNJ1, EXOSC7, OGDH, MSI2, RAB7A, DYNLT1, PSMD14, MTMR9, AKR1E2, VPS4B, PSMC1, XPNPEP1, PRMT1, GFPT1, COPZ1, TCP1, PTPN12, MTA3, PGD, ALDH8A1, COMT, NRXN1, MAN2B1, MASP2, ATP1B3, PRKAR2B, LTBP3, TBC1D9B, ADK, NFASC, AKR7A2, NMT1, NPM1, COPG2, F8, SULT1C2, PSMD6, PPP1R18, CTBP1, PURA, ERAP1, BECN1, CCT3, DHX29, IQGAP1, TXNRD1, RPL11, CALM1, GPX1, EPPK1, LFNG, XDH, CYB5R3, RAB18, RPS15A, MAT1A, ALDOC, CSTB, PAPSS1, MAPKAPK2, PGP, COPA, MAPK3, OGT, HUWE1, PSMD13, DNAJA1, TBC1D17, ITGA2, IGFALS, SEC24A, DDX3X, IPO5, PRKAG2, PTBP1, G3BP1, RAP1B, VTN, RPS24, METTL9, PDIA3, SLC2A1, S100A9, MSN, PAFAH1B3, PANK4, VPS13C, ATP6V1E1, KRT16, HGD, TKFC, LMNA, EXOC2, GCLM, PIK3CA, DOCK10, NEK9, TLN1, OSBPL11, AP2S1, LPL, CASZ1, CHAT, CDK6, LAMB1, ARHGAP29, BPGM, IPO7, KRT19, CMBL, MRI1, PPP1R7, STXBP5, UBE2M, STAT5B, SERPINH1, ACTL6A, API5, NME2, LSS, COL2A1, CPSF1, GFM1, PSMC3, NCF1, WDR5, NRBP1, DDHD2, NQO1, PLEK, IMPDH2, SNRPD3, HSPA4L, RTN4, MEGF8, OLA1, TPT1, BLVRA, SGPL1, ESD, CMAS, MAP4, DDX39A, USP15, CORO1B, ZFHX3, MAN2A2, CPD, CLEC4E, PYCR3, PSMC4, EXOC1, MOB1A, RAB31, CCT4, EPM2AIP1, EHD1, LCP2, PPID, NCF4, IGFBP2, CD81, PTPN1, SERPIND1, SCN2A, ATP1A1, SDCBP, CTBP2, SF3B1, NUP93, VPS39, EMILIN2, PHLDB1, GPD1L, CDC37, HSPD1, SRPRA, AKR1A1, PPP3CA, ALDH2, DAPK2, WDR77, PSMA6, CNGA1, EIF6, NAA50, GAPVD1, NGLY1, EIF5B, HSPA4, PGM1, C1QA, CUL1, SAR1A, FHL3, GM2A, RPL7, PSMB10, NF1, ARF4, WDFY2, BPNT1, FARSB, DSCAML1, ANXA6, MYL6, GPX3, NRXN3, LDHA, RAI14, HNRNPAB, HMGCL, SWAP70, RIPK1, TALDO1, AOC3, FNBP1, APBB1IP, PDXK, GNB1, TNPO1, RAP1A, H2BC3, GDI1, EDIL3, POMGNT1, FAM120A, RCC2, ATP6V1H, EMB, UCHL5, PPT2, GALE, HSPA5, ACADM, SRP68, SEC23A, PCCB, STAT5A, CEP72, GGA1, ANK2, ADSL, HEPH, RAB1A, ZPR1, VAC14, SRGAP2, USP8, FEN1, IDUA, EIF3D, UBA3, GPT, YWHAZ, FHOD1, ARF6, TUBB4A, ALDH9A1, ACSL1, FRG1, CCDC22, KIF1B, TSN, RPLP2, H3C2, COL6A2, GRK3, HNRNPM, STRAP, UGGT1, ANTXR1, RPL27A, BCORL1, HMGCS1, CACYBP, OSBP, GRHPR, S100A4, RPS14, ELOB, SMARCC2, RPL21, PGAM1, COL6A1, EXT1, NDRG2, FHL1, IFT54, ACTR1B, SAE1, FTH1, RPL24, FAT2, CENPE, CALR, MAPK1, ABR, WDR26, THBS1, ZRANB3, ALDH1L1, B3GALNT1, RPS13, SYNE2, FN3KRP, PSMD10, ATXN2L, RPL34, HSPA8, SH3PXD2B, CORO1C, PARD3B, RPLP1, PGLYRP2, UBE2D2, RPS2, PIK3R1, PCYT2, DRG1, CRLF3, HNRNPUL2, H2BC14, RIF1, GATD1, FLNC, ILF2, SNX5, WNK3, SPAG9, NAA15, RPL9, SCIN, CTSL, ENPP2, HSPG2, HP, AP3D1, AMPD2, ATG5, SYNE3, POLR1B, GSTM1, NCF2, UBR2, DHX9, AP3M1, HTRA1, PGM2, GPHN, TPM3, ST13, PTPRC, PIEZO2, ZFPL1, COPS4, RAP2C, GALNT5, NOTCH1, HECTD1, CTNNA1, NAP1L1, HEXB, WDR82, ARPC1A, USP7, UBE2G2, MAN2B2, GIT1, EXT2, GIT2, DMXL1, C3, TRPV2, VARS1, PAICS, HNRNPD, KPNA4, TTLL12, PPM1B, GMPS, HYOU1, TRIM28, DDI2, ACADL, PRPF8, MIF, STIP1, NDUFS1, DYNLT3, RPS26, MVB12A, POLR2B, ITGAV, CORO1A, PIK3R4, HECTD3, RPL3, PSMD12, AP2A1, GANC, RPL13A, PRDX2, LYN, LGALS9, TPM1, ACAT1, FBLN2, GNPNAT1, FRMPD1, UTP14C, GNS, DGKB, NSD1, PSMB7, ROCK1, TAGLN2, UBA6, NRG3, ACE, PDCD6IP, PPIA, ITM2C, ACTR10, DNM2, TBC1D13, HNRNPLL, AP2B1, CTSD, LUM, ZNF106, COTL1, ATP5F1A, BCAS3, MAP1S, EXOC5, BAG6, ANXA4, UBE3A, SMU1, COPS8, PPP2CA, CDC16, GAPDH, DOCK5, PHB1, SNX6, WDR11, CRABP1, FN1, QPCT, CNDP2, PSME4, POLR2C, ARAP1, RPS15, ESYT1, TASOR2, DHRS11, NELFB, SEC13, EZR, EXOC4, U2AF2, PFKP, PLA2G4A, CTSC, TPI1, RAB40C, PRKAA2, VPS45, AP2M1, APEX1, PSAP, FH, TOM1, FERMT2, NLN, ADPRH, LACTB, ITGB3, EIF3C, DOK3, VPS26A, ATP6V1G1, LRP6, FBXO6, PPP1CC, TAOK1, VPS36, SEMA3F, MYG1, CKM, AIMP1, OLFML3, ANP32A, UBE2Z, FMOD, CAST, IFI30, CUL5, ANXA11, PRKAR2A, MAP3K9, ACP5, EFHD2, CLTC, VAV1, GANAB, RUFY1, FUBP1, NACA, COPE, VLDLR, DYNLL1, HNRNPU, HGFAC, PTGES2, CCT5, UFD1, GART, SPECC1, HARS1, RPL38, SERPINA10, HEATR5A, IST1, COMMD1, RBBP7, SERPINB8, HNRNPF, SLC1A5, KLKB1, PSMB6, ARHGAP45, NT5C, SF3A3, ARHGDIB, PPME1, DNAI4, C4B, LYPLA1, METRNL, PRDX4, CDC42BPB, ACO1, NUTF2, ALDH3B1, LGMN, PLAU, PCOLCE, ADSS1, SPON1, UBE2V1, LIMS1, TBC1D2B, PFAS, UCHL3, ATP6V0D2, SERPINB6, DNAH12, ARRB1, TUBB4B, EXOC6B, PXN, ERP44, PLA2G7, FSIP2, VPS53, SET, DCXR, SF3B3, CAT, CPEB4, DPP7, FGFR3, ARL8B, GNAQ, CFP, PRCP, LTA4H, HCN4, PAK1IP1, SPCS3, NID1, HMCN2, SPARC, ATP2B1, EIF4E, GSTP1, SOST, HCFC1, PKLR, SSRP1, HNRNPK, PPWD1, MYO1D, STRN, RPS6KA3, PAIP1, PDCD4, NEO1, KTN1, OXR1, ARFGEF2, ASIC2, CREB3L3, ARHGDIA, XPO1, SDK2, CCDC66, CFL1, FIGNL1, DHX15, ELP1, COPG1, GLO1, ACTC1, MVD, MAT2B, COL1A2, TOGARAM1, PGGHG, STX7, PPA1, MPO, VPS51, MEMO1, ANXA5, CEP112, GSR, IDH3G, AK4, CAPG, NRAP, SNRNP40, CKAP5, NT5C3A, VIM, POSTN, CD82, PRICKLE1, UMPS, RPS25, TSKU, RPL27, PLTP, ME2, COL4A1, SNRPA1, EFTUD2, ADRM1, IARS2, CCT7, CYFIP1, HSPA2, PRPS1, ARRDC1, YARS1, ADGRE1, SCFD1, WDR81, ATP5F1B, LGALSL, PAOX, EEF1G, MAN2C1, FMNL1, SAFB, PRRC1, ZGLP1, GLOD4, CPNE3, MOV10, MCM2, SRSF2, PLXDC2, MAN2A1, SEC23B, ABCE1, HEXA, TGM2, CPNE1, ASAH1, PPT1, YWHAE, GYS1, AP1S1, CLIC4, CSDE1, EEA1, TOMM34, H3C1, PSMB9, MAP2K4, WDR33, DNAJA2, PLCL2, EIF2S1, BMP1, ITGA4, ACSL4, USP14, BCAT2, PAM, PHGDH, SNRNP200, PLXNB2, CLASP2, PCCA, EIF3K, PDS5A, PDXDC1, HPD, PSMA5, PYGL, COPS6, SMPDL3A, PLS3, NDRG1, UBA1, IFT81, COLGALT1, PPP1R21, TIMM13, SFPQ, DARS1, PLPBP, MAT2A, B3GNT8, DNAJC3, AGAP1, CROT, UBE4A, PREX1, NOTCH2, DCTN3, ACBD3, PSMA1, AHCY, PDE5A, PPP2CB, LYPLA2, KPNB1, DLG1, CPB2, NONO, TNS3, FGL2, PLG, RPL4, ST3GAL1, CCT8, GSK3A, TWF1, PRKAR1A, YWHAG, RPS27A, IFITM3, KPNA6, UPP1, SRRT, PSMD1, GNE, ASS1, ARF1, EXOSC4, ADSS2, AP1S2, JAG1, PRKACB, PDIA4, ALDH7A1, CAPN2, MYO1B, FNBP1L, RAB6A, ACTR2, CD109, UNC13D, SETD3, SNRPD2, C1QTNF3, SHTN1, INPP5D, FAM184B, CSK, ARHGAP1, RPL28, PEPD, SVIL, FARSA, PSMD7, TOLLIP, RABGAP1, PPP3CC, SNX8, OSGEP, IPO4, ANKRD13A, DDX19A, USP4, PSMB4, INPP5B, P4HB, GORASP2, ABRAXAS2, ARHGEF28, OIT3, GRN, LANCL1, PLAA, FGG, PPFIBP1, TPP2, MACROH2A1, GNAI2, SKIC8, DNM1L, DCTN2, COXFA4, LARS1, PAPSS2, MAPRE2, COL1A1, MAGI1, EPRS1, MARCO, GNB4, DPP9, VCP, ACTG1, ATRN, FKBP15, ENAH, EIF3A, H4C1, CCR1, NAMPT, UBR4, QTRT1, PTPRN, RPL10L, DPYSL2, SELENBP1, RPL13, TTC38, IPO11, PPM1F, CP, HTRA2, RAP2B, ARG1, TUBB, CTSK, HSPA1L, RAB21, LDHB, POLR2A, PSMD3, SORL1, ARCN1, NSF, OPA1, ARHGEF7, OLFM1, PC, CHD5, ARPC1B, PRMT5, RPL30, PSMD11, CAPZA1, CSF1, CNTRL, PTPRS, MYH9, DNAH2, LMAN2, PSMA2, ABCF1, IRS1, WDR1, CASP8, ACACA, RBBP4, HNRNPC, ACTR1A, IPO9, NPC2, SF3A1, CCDC93, ATIC, GMPR2, ENO3, PSMC2, CRYZ, EIF3F, PHOSPHO1, PDCD6, MANBA, RPS3, MYH10, TNFAIP2, PTPN11, BHMT, CRAT, RAB9A, OBSCN, TUBB2A, BLVRB, EFEMP2, MAP2K3, PCYOX1L, NCAM1, GMDS, PSMB8, OGN, ADAMTS13, PSMD8, LIPA, PIK3CG, UNC45A, CD36, LRCH1, NIBAN2, BRCC3, PTPRF, MDH2, PSMD5, COPS3, CTSS, RPL19, TG, HSPH1, PPP2R5C, SPG21, ETF1, SERPINC1, NXF1, ACAN, GNG12, CFH, TNPO3, AMDHD2, GALK1, DENND10, IGSF8, AHCYL1, MMS19, COLEC10, GATM, IDH3A, NRAS, WASHC4, KIF5B, DERA, ECM1, UFL1, SRI, HSP90AB1, KLC1, NAXE, DHRS1, PTPN23, LAMA3, TBK1, RPL17, CBR4, NDUFV1, CTPS1, ATP6V1A, IMPA2, PTPN18, TIE1, MRC2, DDB1, FAM20C, GMPPA, PTK2B, ALB, S100A11, ASNS, EIF4A1, MYO7B, PSMG2, PRKCD, SHPK, ANXA2, DMD, CAPNS1, PSMC5, LRP1, SERPINA11, LMNB1, VPS35, CAPN1, TGFBI, PCK2, GSTM2, PPIL1, GLTP, COG7, MAVS, LCP1, TBC1D15, NCBP1, COMMD3, EIF5A, POLD1, MBTPS1, AKAP9, QDPR, UPF1, RRM1, COL14A1, SDK1, EXOC7, KNTC1, FBLIM1, CAPZB, DPYD, ARHGEF1, RTCB, ITM2B, MTREX, AHSA1, ARPC5L, SPEN, USP9X, ISOC1, PRPF19, IDE, NID2, PKP4, PRPSAP1, AVL9, CREG1, VBP1, FBN1, ITPR2, PPM1A, CRTAC1, SEC61B, EIF4G1, ARSB, MICAL1, UBE2O, CUL4B, CAMK2D, GALC, UBA2, PKHD1L1, FAT4, EMILIN3, COG2, TINAGL1, IGF2R, CNTN1, ASPM, SMARCD3, TBC1D22A, PARVB, ATP6AP2, ME1, EHMT2, SNX2, NUCLEOLIN, MTR, GNPDA1, PIGR, F2, RAB32, NMT2, UCHL1, C8A, EEF2, FASN, PTK7, STAT3, NAPA, H1-4, FCHSD2, MST1, FNTA, WDR41, CHD4, DDX1, APOE, TYK2, KPNA3, ACTBL2, PLOD3, MDH1, SNX18, PSMB3, COG1, ADGRV1, BIN1, PFN1, POGLUT2, PREP, PRKAA1, SNAP23, EIF4A3, BUB3, PKN1, AOX1, GLA, ATP6V1F, MOB4, TNFAIP3, MMP9, PLBD2, ARMC8, AP2A2, DOCK7, STAT1, SIPA1L1, SART3, COMMD8, CMYA5, HERC4, SPP1, IDH1, STK24, P4HA2, SNF8, ILK, RPL10A, SMC1B, NCAPD2, SRP54, ATG16L1, SPTAN1, ARF5, RPS3A, AP1B1, GALK2, MAP2K1, ATP6V1B2, RANBP1, RNF26, GALNT2, CCAR2, HK1, ASPSCR1, LAMA2, ATG7, PAK2, CPNE6, RAB35, PTGFRN, ARMC10, CA2, NSFL1C, GNB2, HAL, WASF2, CAPZA2, FIS1, SCYL2, PRKAG1, SERPINI2, PSMA7, RAB8A, EFEMP1, FSTL1, USP5, ALDH1A1, CHAD, CARS1, CTPS2, FAP, SSC5D, NOP58, CACNA1D, USO1, RUVBL1, RAC1, RPS27, ARFGEF1, EEF1A1, TPM4, FLNB, VPS37C, RIGI, IDH2, MTAP, SRM, COPB2, SAR1B, RPL26, FUS, COL16A1, B4GALT1, EIF2B4, STK38, WDR12, WDR7, GALT, LASP1, ACTN1, ANKFY1, TIAL1, RAB3GAP2, ASPN, PSMD2, THBS3, MMP2, FUCA1, MYOF, PLS1, CSF1R, VPS41, SSB, VTA1, KBTBD11, IDI1, DPYS, ALDH16A1, APEH, AP5Z1, ABI1, COPS7A, TNN, CDC42, ITGAM, GUSB, UBA5, TOP3B, PAFAH1B1, MCM5, BMP10, ACOT7, RPS23, UAP1L1, DIP2B, HIVEP1, GYG1, DCPS, IMPA1, ATP5PO, RPS9, PDLIM5, AEBP1, EIF4A2, NPLOC4, C5, EPB41, DYNC1LI1, ACSL5, RPL14, GBE1, PCDH12, STAB1, RPL18A, COPB1, PSMA3, H2AZ2, PAPOLA, DDX5, RAC2, SUGP1, PLEC, MAN1A1, GSPT1, ALDH6A1, ATP6V1C1, WDR4, TPR, FGA, LAMC1, PTGES3, VPS50, PDIA6, HDLBP, HMGB1, SDHA, PGM3, OAT, APRT, PLOD1, CBR3, PFKM, CHD7, HSP90AA1, SAMHD1, COPS2, PTPA, RRBP1, VPS33A, FDPS, FLAD1, RNF213, KCNAB2, FERMT3, RHOG, RPS20, FTO, RPS6, RBL2, MMP14, ECPAS, GAA, VPS26B, WARS1, FBLN1, AKR1B1, SPR, ITGB1, DOCK8, RPL23A, AAK1, APOB, RAB8B, PTPRE, SEC31A, H1-2, GK, DYNC1I2, PCNA, PDHB, ACAP2, COL6A6, PYGB, RPS10, PCYOX1, THOC2, BGN, DDX21, GGH, PSMA4, UBE4B, NPEPPS, PLXNB1, ADH5, TBCD, FAT3, USP24, KCTD12, NRP2, DPP3, ARPC3, RAB14, HNRNPL, TUBB1, FLII, M6PR, FUCA2, HSPA9, PIK3C3, MASP1, CFB, CHORDC1, CHKB, RPL5, RBBP6, WDR64, CKB, SEC23IP, HNRNPA3, SBDS, BABAM2, WAS, LPXN, FBP2, NPR3, RALB, SHMT1, PSME3, EHD3, MPP7, NRDC, KARS1, MPP1, RAB5C, MRPS15, F10, RAB2A, KHSRP, RAD23B, EIF3M, VPS25, PPP2R5E, COL12A1, PPP1CB, MYO18A, AIMP2, CLIC1, AARS1, FMNL2, SRC, C1QB, CNOT1, KRT14, SMARCA5, SEMA4D, TSG101, TXNL1, PICALM, GLB1, PRDX1, MACF1, COG3, FLI1, UTP20, COL5A1, GNA13, CUL2, USP39, NDST2, GUCY1B1, CUL4A, UXS1, NT5DC3, ELAC2, RABGGTA, NRP1, LAMTOR2, HNRNPH1, ACAA2, SLC3A2, ADAM17, RNH1, DNAJB11, NQO2, XRN2, NEK7, LAP3, IGFBP6, ANGPTL3, CCT6A, UROD, QSOX1, PIK3CB, DCTN4, TGFB1, FKBP4, ARAP2, PPP6C, EEF1E1, PLIN3, LDLR, CD44, TPP1, ZFPM1, ANXA7, GSTO1, NAP1L4, GMPPB, TNC, GAS6, EIPR1, SYNCRIP, TFRC, FAM234A, SYNE1, CYRIB, MAN1A2, CSE1L, VPS11, DNAJB1, XPO7, RPS19, ACLY, COPS7B, OTULIN, MCM7, RNF123, PTGR1, KDM1A, TTN, AIFM1, AP1G1, TUBA1B, DIAPH1, TMF1, VPS18, CST3, PKM, RPS16, CCT2, VAT1, ACAT2, GSS, HSPA1A, CPE, PPM1H, MTA2, CYCS, SRSF7, NSMAF, PITPNM2, UBA52, SNX1, RRAGC, UGP2, EIF3E, COG6, HTT, CAND1, RPS11, RNPEP, AP3B1, ACTR3, CA3, ITCH, MAP3K4, RELN, SNRPE, ISYNA1, GAK, GPI, NCOR2, SH3GL1, SMS, RCC1, NFKB1, VPS16, VPS4A, EIF3I, ADAM10, COPS5, SCYL1, CPS1, VWF, FGFR1, ROCK2, ITGA5, ASL, H1-0, PGM5, DSTN, RPL7A, AGO2, PLD4, LILRB3, NAXD, ALDOA, TNFSF11, TIPRL, PPP5C, CYFIP2, EHD4, PBDC1, TSPAN4, SCPEP1, LRRFIP1, APOA1

Column: pone.0219602.s001.xlsx-Sheet1-Unnamed_1
Caption: scores <−10 and the presence of at least two peptides in the isolated EVs (**S1 Table**)  Proteins present in extracellular vesicles (EVs) of osteoclasts, odontoclasts and non-resorbing clasts.Proteins and peptides are sorted by their mass spectrometry signal intensities and number of peptide hits for identification.(XLSX)  Click here for additional data file
Genes (1902): DDX6, MRC1, ABRAXAS2, C1QB, RIPK3, MYH9, PKN1, SRP68, BAIAP2, ACTG1, SCYL2, AP1G1, GALC, ADPRH, RPL18A, HNRNPD, CPD, GSTM5, IDH2, TWF2, ABR, XPO7, TNFAIP2, SNX27, VTA1, XDH, CHD4, MAPRE2, ARL8B, GPRIN1, PPWD1, DPYD, RIPK1, VPS51, MVD, CTSO, CHD7, SPR, VAV1, CTNNA1, IRS1, COL16A1, API5, RPL3, RRM1, TOGARAM1, CTBP2, PTGES3, IST1, ADSS2, MAPK1, DLGAP1, ARAP2, H3C2, LDHB, STX7, TGM2, OXCT1, PDIA6, IGF2R, HSD17B4, TRPV2, ABCF1, EEF1G, CDC16, PSMD6, RPL7, IMPA2, RAI14, MAT2B, GOLPH3, NDRG2, UBE4A, FGFR1, GNB2, HPD, COG2, HSPA2, ANKRD13A, BCAS3, COPS5, PCNA, IFITM3, MICAL1, PREP, ITIH2, CD109, RAB1A, CFB, SLC2A1, F8, LYPLA1, SPG21, SHMT1, CFL1, FAM184B, PIK3C3, AMPD3, CPNE4, IDI1, COPS6, SLC3A2, FKBP4, AGAP1, PLOD1, DMD, PTGES2, CACYBP, TBC1D15, VBP1, RAB9A, ACSL1, PIK3CG, CMAS, RGN, STRN, RAP2C, DNAJA2, ERP44, SNAP23, WDR64, FH, NUDCD1, HSPH1, EXOSC7, HSP90AA1, RPL11, WARS1, ATP1A1, CROT, PFN1, DDX17, AOX1, POGLUT2, CAPZA1, HNRNPL, RALB, ARL1, CCDC93, SMPDL3A, EFEMP1, SERPINA11, C5, CRYL1, LRBA, RPS3, PPM1H, MARCO, HNRNPF, SRRT, CFH, NID1, S100A11, NLN, ROCK1, PCCA, APOE, COMMD7, DYNLT1, LIMS1, HGD, PTPN1, OPA1, SYNE3, PDCD4, ASPM, NDRG1, DIP2B, UBE2D2, S100A4, GFUS, RAB5B, IARS2, DCTN3, UBE2M, BPNT1, USP7, GOT1, SGPL1, NUP93, LTA4H, CTPS2, DAZAP1, MYO7B, TSG101, VTN, IGFBP6, DCTN1, PGK1, UGGT1, ADSS1, EMILIN2, BGN, PLCL2, HNRNPA2B1, AK4, SPCS3, SLC1A5, PCYT2, THBS3, RRAGA, PLD3, CUL4B, EXOC5, VPS4A, HSPA13, NMT2, IMPDH2, RAB31, PRG4, PDCD6IP, ATP2B1, NCBP1, FIGNL1, SNRPE, MAT1A, MAN1A1, RUVBL1, PDS5A, NAA50, CPNE6, COPS2, CRAT, RAB18, IGSF8, LARS1, ARHGEF28, RPL17, ATP6V1D, ACTN1, APPL1, H1-4, MEMO1, CYRIB, MCM2, SMARCC2, POLR2B, UMPS, ARHGEF1, THRA, MIF, H2BC14, GPHN, YWHAE, FHL1, UNC45A, HSD17B10, GAPVD1, GSTM1, RBBP6, CACNA1D, EZR, FBLN2, AKR1E2, SEPHS1, PRDX6, CAMK2D, GMIP, MAP3K9, PIK3CB, SMU1, RPS26, NACA, NPC2, CYFIP1, APOA1, NGLY1, AGO2, UBA6, DOCK8, FKBP15, VCL, NCAM1, SCN2A, PXK, PPIA, SHOC2, POSTN, ELMO1, NRAP, XPNPEP1, CALR, PPP1CB, RPL12, PFKM, ACP5, MTA2, FGA, AP1S2, PRKAA2, RAB21, FTH1, GALNT2, BMP1, OSBP, RPS18, GK, FNBP1L, PPM1F, CPB2, KCNAB2, PAM, CASP8, CTSB, EIF3F, SERPINA10, SEMA3F, MST1, PIGR, WDR11, THOC2, YARS1, ABCC3, ATP6AP2, FUCA2, COL4A1, DPP9, ROCK2, MYO18A, SWAP70, ENPP2, NQO1, AHCY, CPN1, OTUB1, TPT1, FMNL2, CAPN2, AP3D1, ANXA1, ACACA, NRXN3, CDC37, GNA13, PRDX1, NAGA, VPS26B, POLR2A, ASPSCR1, MAN2B2, B3GALNT1, APP, MYL6, BIRC6, CAT, CCDC22, NARS1, H3C1, EMB, NOTCH1, SF3B6, GPX3, INPP5D, SH3GL1, GLG1, SCPEP1, COLGALT1, EEF1D, PRKAR2B, VWF, CHAD, UPF1, XIRP2, SART3, FLII, ATP6V1E1, CTSS, YWHAH, RNF123, SEC23IP, TBC1D13, PSMB8, EIF2B2, PSMC1, AP3M1, ATXN2L, HSP90B1, CLIC1, ARHGAP17, ACTR2, SRSF2, HSPA1A, SEC24A, EHD4, PSME1, EIF4A2, WDR91, MYO1D, NRP2, DMXL1, PKM, CNGA1, GNAI2, BLMH, ZGLP1, SEC61B, LRP1, KPNA6, FRG1, PGM5, TGFBI, BRCC3, SNX1, PSMB7, COPB1, ILF3, GSS, TMF1, HSPA8, ATP6V0D2, MCM7, CCT8, KIF1B, ACTC1, CNOT1, SNRNP200, PPP5C, HNRNPU, KPNB1, TWF1, HMGCS1, IDH3G, PPP6R3, SHPK, PPP3CA, SLC37A2, LGALSL, PSME4, JAG1, MPEG1, SSC5D, PRRC1, COPS4, MYH10, PRKAG2, PSMA1, EXOC3, KIF23, PSMB6, DDHD2, GALK2, ACLY, FAM120A, PRPSAP1, VCP, GMPPB, LAMA3, CMYA5, LACTB, FLNC, KLC1, MMP12, NEU1, DPYSL2, PHB1, NSMAF, ARPC1B, ARPC5, PRDX2, PSMD12, VPS16, CKM, PTPRC, MAP1S, CPSF1, DOCK2, COG6, TNFSF11, ETF1, APEH, VWA5A, RBBP7, RACK1, OGN, RPS6, PAH, PTGFRN, SNX3, EPRS1, PANK4, AOC3, TASOR2, CD9, M6PR, CAPZA2, WDR41, F10, VPS4B, ANPEP, PLEK, ATP6V1H, AP2B1, SPECC1, MAT2A, PLTP, UFL1, GIT2, TF, RARS1, EFTUD2, UBA2, RPL30, PPT1, CORO1C, C1QTNF3, TNRC18, OPHN1, AHSG, ME2, TBC1D22A, TCP1, CTSA, FAM234A, GNPDA1, DYNLL1, DNAH12, PGD, ATP6AP1, AKAP9, XPOT, UCHL3, UGDH, PSMC4, CUL2, PSMB4, RPL14, PTPN23, PSME2, OXR1, SNX18, QPCT, FAT4, GM2A, EFHD2, GLTP, SAR1B, F2, PTBP1, DDB1, OIT3, UBR1, NCAPD2, PIK3CD, RRAGC, PRKDC, NUCLEOLIN, FLI1, YWHAG, LYPLA2, LTBP4, ABI1, LILRB3, TNPO3, HNRNPH1, PDLIM5, ATP5PO, ELOB, PKP4, PSAT1, COMMD9, NAPA, TTC38, TNN, SPTAN1, DYNLT3, LAMB1, FUBP1, CARS1, CCDC66, CBR1, EMILIN3, GSTT2, SLC44A1, DARS1, UBE3A, H2BC3, WASHC5, UTP14C, HPRT1, NDUFV1, UBA3, RUVBL2, AP2A1, VAC14, HSP90AB1, SPTBN1, EXT1, PYGL, NUDCD2, EPM2AIP1, COG7, ATP5F1B, MTHFD1, COL6A1, DNPEP, PLOD3, TXNRD1, PRMT5, BROX, AIFM1, PLXNB1, PKLR, GDI2, RPL10L, CNTRL, VPS41, COMMD1, ENO3, EPB41, SDK1, RPL6, CCT4, WIPI2, HNRNPC, GLB1, C1QC, POLD1, NAGK, NAPRT, MPO, PRRC2C, PSMB9, TIAL1, CTSZ, TOMM34, NPM1, ACOT7, SNX9, PLG, KNTC1, APBB1IP, CHKB, ISOC1, CPE, PTPA, COPZ1, KARS1, ATG7, SDCBP, EEF1E1, SRI, PAK2, ARAP1, ARAF, DHRS1, GAS6, QTRT1, AAK1, ENO1, COL11A1, MVP, FNTA, ZFR, FGFR3, LGALS3BP, TIMM13, COPE, EML2, GATM, SRGAP2, ACBD3, PSMB1, GPD1L, MRI1, RPL19, PLS3, ACAP2, MACROH2A1, SPAG9, AP1M1, FNBP1, MAN2A1, AP2S1, UBE2O, LCAT, ITIH3, NID2, AMDHD2, C3, POLR3B, PPIL1, NMT1, AP2A2, PYGB, WDR82, ALB, UBR2, HNRNPA3, PCYOX1, RAC2, PTPN6, COG3, MAP7D2, RPL23, DDX19A, NCF1, MDH1, HSPBP1, WDR77, MYOF, COMP, PSMB5, LMNB1, ITGB1, BCAT2, DDX39B, CAPNS1, MTPN, MYO5A, IGF1, RAC1, SOST, NOTCH3, KRT17, COL1A1, PIK3R4, DNAH2, LDHA, SULT1C2, POR, GNPNAT1, ANXA4, CKAP5, PPP2R5C, DNAJC3, GPT, GNAQ, HMCN2, DSCAML1, ITGAM, VPS11, NELFB, NEO1, EIF3A, PREX1, FGL1, MACF1, PTK7, ZRANB3, VPS39, COPS8, PTK2B, CLEC4E, RPS17, ANXA7, BCORL1, TKFC, EIF4G1, NAP1L1, LMNA, RPSA, RAN, FCHSD2, ALDH9A1, GMPS, FARSA, SERPINI2, STAB1, PSMD5, ARHGAP45, BUB3, ALDH1A1, PRPS1, MAN1A2, ITCH, LANCL1, PPM1B, RANBP1, RPL38, IPO11, PRKCD, NAXD, PYCR3, CUL3, SEC31A, NUTF2, VPS35, SET, ILK, YWHAB, PPP2CA, CLTC, EIF3E, COL5A1, POMGNT1, USO1, ITGA5, SELENBP1, RPS15, RPS3A, TINAGL1, CSF1, MAPK14, PPFIBP1, CLUH, COG1, PLEC, SCYL1, PTPRN, TNPO1, QDPR, WDFY2, PSMA6, TUBB1, WDR7, ACAN, STAT3, PGM1, PPP3CC, CCT5, GAK, RAB14, SPON1, GCLM, RPLP1, RPS27, COL1A2, TKT, AIMP1, GGH, MTOR, RAB10, GBE1, NME2, COMMD3, PLD4, TUBA1B, SNX17, ARPC1A, RNH1, EHD3, CUL1, STRAP, CUL5, PAICS, DDX3X, CPNE3, ADAMTS13, TOLLIP, SPEN, SMPD1, RAB1B, IGFALS, ELAC2, UCHL1, EXOC4, PRKAR1A, LAP3, PAPOLA, MOB4, MSI2, MAGI1, TTN, ACO2, SUGP1, DUSP3, PAFAH1B3, UGP2, FAP, PAIP1, MRC2, SCIN, KCTD12, TSN, FASN, SRPRA, EPPK1, GSK3A, HNRNPUL2, RNPEP, IPO9, ZFPL1, PEPD, DERA, RAB8B, SPARC, COPG1, BLVRA, RPL34, CCT3, AP1B1, CYB5R3, DCTN2, COTL1, STXBP2, HARS1, EIF4G3, ENAH, UTP20, PCBP2, PICALM, ARRB1, PSMD13, PTPN11, CREB3L3, FGL2, SNRPD2, PSMD7, SQSTM1, HCN4, PRKACB, SMARCA5, FN1, CD81, PDE5A, DOCK10, WDR81, SERPIND1, HSPB1, COPG2, ACADL, TNC, PCOLCE, ACE, FLNA, BMP10, CRYZL1, STXBP3, GSK3B, HK3, LMAN2, MMP14, RAD23B, ACSL4, ADH5, ACTN4, NRBP1, MAP2K4, VIM, EIPR1, LGALS9, DRG1, GMPR2, ATP1B3, YWHAQ, LTBP3, STK38, PSMB10, ARL8A, IGFBP2, GALK1, PRMT1, CSTB, LRCH4, ARFGEF1, APRT, C4B, THOP1, EIF3M, MMS19, CYFIP2, ALDH7A1, RPL28, ACAT1, PSME3, SGTA, PLBD2, KHSRP, RPL18, PSMC3, HECTD1, IPO7, VAT1, AKR1B1, EIF4A3, EXOC7, PLCG2, RAB11B, DPP3, CHAT, P4HA1, ILF2, SEC23B, GLA, SYNCRIP, PLIN3, IPO5, ELOC, PSMA2, CASZ1, TES, APMAP, GFPT1, NAMPT, FAT2, ALDH2, CPNE1, EIF3I, RPS13, NT5C3A, MAN2A2, THBS1, HSPA1L, DHX9, STAT5A, HEXB, CPS1, MYO1B, CILP, SSRP1, ALDOC, IDE, PIEZO2, H1-0, GANC, RPL10A, PPID, RPL15, WDR1, DNAJA1, MGAT5, VPS18, USP39, GPX1, PFAS, SMS, IDH1, PLA2G7, BRK1, EPB41L2, FLNB, RPL13A, DDX5, DHX29, SETD3, RCC2, GNB1, HMGCL, HTT, HDLBP, PARVB, PRICKLE1, CDK6, CAD, PAPSS2, KIF20B, LPXN, CA3, CAPG, TUBB4A, GFM1, TUBA4A, HEATR5A, NDUFS1, MYG1, FBXO6, HIVEP1, MAP2K3, RPS27A, PCCB, CRABP1, RAB3GAP1, ATP6V1B2, RPS7, OBSCN, UBA5, LCP1, HUWE1, UCHL5, ATP6V1C1, RAB40C, SERPINF1, CRTAC1, PGP, GALE, ANP32A, FSTL1, PLXNB2, APLP2, THBS4, SHTN1, CCT2, RAP2B, PAOX, GALNT5, VPS45, NUDC, FRMPD1, B3GNT8, DNM1L, OGDH, XRN2, NAE1, MAVS, RIF1, PAPSS1, PLXDC2, CAPZB, ARPC5L, SNX8, MTA3, PBDC1, PHOSPHO1, LGALS3, RAP1B, ITM2B, RPL26, NSUN2, CHD5, UFD1, MBTPS1, PSMC6, CTSC, GBA1, YBX1, CEMIP, QSOX1, EEF1B2, ACTBL2, WASF2, ZFHX3, SYNE2, FBP2, TUBB2A, BECN1, ACTL6A, ANKRD6, NRXN1, ACTR1B, ITGA4, ECM1, ATG16L1, PSMD3, PPP2R5E, B4GALT1, NEK7, ANK2, H4C1, RNF26, DSTN, OSGEP, UPP1, HSPD1, FBLN1, ESYT1, ARG1, PSMA4, DIS3, RPS6KA3, ZPR1, CORO7, DCTN4, CTPS1, RAB35, EEF2, RCC1, CTSL, MPP7, PSMB3, GANAB, STK24, GPS1, SERPINH1, CAPN1, ASL, DBNL, ACSL5, EIF2B4, WDR12, SNRPB2, MEGF8, HERC4, FSCN1, KBTBD11, WDR26, SERPINB8, HECTD3, GRK3, ESD, TTLL12, SPP1, CCT7, HAL, DDX39A, RPL23A, SRP54, AVL9, HSPG2, ALDH3B1, RAB6A, IMPA1, PSTPIP1, ARHGDIA, NQO2, ALDH16A1, RELN, HNRNPAB, CEP72, PNKP, GYG1, LAMTOR2, MANBA, GUCY1B1, STIP1, COL12A1, RBL2, UROC1, HSPA9, P4HB, MAN2B1, APOB, NRP1, ADAM10, SF3B1, PKHD1L1, DPYS, PTPRS, HMGB1, RUFY1, CRLF3, RPL13, PPA1, NT5C2, COPS3, PGM2, PSMD1, TPR, ACTB, GDI1, ANKFY1, CALM1, DHX15, ASPN, CRYZ, PAFAH1B1, UROD, RPS14, SND1, TFRC, CD44, PITPNM2, PDCD6, DYNC1LI1, FHL3, RPS24, PADI2, PSMD10, FBXO30, RPL21, SIPA1, LRCH1, DGKB, RPL24, USP24, DHRS11, DOCK5, SAFB, AIMP2, SKIC8, PPP1CA, GNG12, PSMD11, CBR3, KPNA3, RPL7A, TNS3, PDXDC1, GALNT6, MAPRE1, PTPN18, SDK2, IFI30, ST13, NT5C, RPS20, CSDE1, DDX21, PPT2, FBN1, OGA, APEX1, DNAI4, NME3, PRKAR2A, FERMT3, CCR1, GRHPR, MAPK3, USP8, NPEPL1, TNFRSF11A, NOTCH2, DIAPH1, OTULIN, PRXL2B, LFNG, EIF4E, RPS5, ARHGDIB, NSD1, EXOC1, EIF5B, XPO1, SYK, PPP1R21, LUM, ARHGAP29, CEP112, KRT19, UBA1, GATD1, COL14A1, TBC1D2B, ARPC3, COPA, MOV10, BHMT, ISYNA1, ATG5, MFGE8, TIPRL, SNX6, CAP1, PSMB2, RPL8, PSMA5, MRPS15, VPS36, EXOSC4, TLN2, OGT, RABGAP1, AEBP1, TNFAIP3, UXS1, FSIP2, NRDC, DYNC1H1, TIE1, PXN, HEATR5B, TARS1, PSMC5, YWHAZ, PLPBP, PRPF19, FUCA1, USP4, TPP1, ASIC2, TXNL1, ASNS, LAMA2, GPX4, H2AZ2, PHGDH, ANXA2, NOP56, NPLOC4, EXOC2, PDXK, CYCS, UBA52, CLASP2, SH3BGRL3, PLAU, PPP2R1A, RPLP0, ECPAS, PSMA3, ABCE1, NPR3, PA2G4, CA2, ALDOA, HNRNPM, SAE1, CTBP1, FDPS, LTF, ITGB2, EIF3H, CORO1A, SNRPA1, SF3A3, CLIC4, KRT16, NCF4, GSR, CSE1L, RABGGTA, RIGI, CFP, NUB1, PC, SRM, DPYSL3, GLOD4, COPS7A, ADGRV1, DCPS, RAB32, ITGB3, HYOU1, HNRNPA1, RPS10, FHOD1, CTSH, SNX5, PRPF8, RHOA, ITGAV, GLUL, AMER2, ZNF106, VPS28, AHSA1, NONO, METRNL, KDM1A, CD82, IMMT, TBK1, ERAP1, FN3KRP, LRRFIP1, TPM4, PURA, RPS4X, SEMA4D, TRIM68, EIF3K, COL6A2, HTRA2, COXFA4, PFKP, DNM2, RANBP9, RAB8A, USP9X, HEPH, MAP3K4, MASP1, H1-2, PHLDB1, CAND1, ME1, EDIL3, WDR5, NAP1L4, C1QA, WDR33, VPS25, RPS8, CPEB4, BLVRB, CS, ACO1, MAP2K1, GNAS, COLEC10, EXOC8, RPS23, FIS1, PRDX4, GYS1, ALDH8A1, SH3KBP1, SH3PXD2B, ANTXR1, NPTX1, UBE2G2, RPLP2, GNS, PPM1A, PGLYRP2, METTL9, SORL1, MASP2, EIF2A, GSPT1, LIPA, PGGHG, VPS26A, AKR7A2, RPS16, PRKAA1, IFT81, MMP9, NRG3, LCP2, PTPN12, GNE, DLG1, MMP19, SDHA, PLA2G4A, IQGAP1, HCFC1, TPI1, NPEPPS, TOM1, IGFBP1, ATP5F1A, USP15, ATP6V0D1, ASAH1, PSMD8, EPHX2, NSFL1C, HNRNPLL, ATRN, SNF8, TRIM25, IARS1, ACAT2, AMPD2, SF3A1, EHMT2, SNRPD3, ATP6V1F, UNC13D, RAB5A, NOP58, ARPC4, UBE2Z, SYNE1, RPS25, NFKB1, PTGR3, CORO1B, AHCYL1, ADK, HSPA5, MOB1A, BTD, KPNA4, TGFB1, TBC1D9B, CMBL, COL6A6, VARS1, NDST2, KHDRBS1, ITM2C, TAOK1, GLO1, PIK3R1, NAV1, CCAR2, CD36, SSB, U2AF2, LOX, SVIL, RTCB, PTPRD, CUL4A, SEC23A, PGAM1, TAGLN2, FGG, PLAA, ARPC2, SORD, EMILIN1, GIT1, SERPINC1, STAT5B, MPP1, TOP3B, PPP1R18, EIF5A, IFT54, RPL27, ARHGEF2, GGA1, NCF2, RPL9, KRT5, LAMC1, ARMC10, AP2M1, NXF1, FMOD, ACADS, PTPRF, ARHGEF7, CHORDC1, ANGPTL3, COMT, RAP1A, TBC1D17, C8B, KLKB1, POLR1B, HSPA4L, AP1S1, IDH3A, ATP6V1G1, AP1G2, ANXA6, EIF6, MTREX, G3BP1, TYK2, SRC, TG, FBLIM1, MTAP, WNK3, HHIPL1, TUBB4B, HNRNPK, TSPAN4, DAPK2, BIN1, PPIB, TUBB, GSDMD, PIK3CA, PLS1, NSF, EIF2S1, HGFAC, PCK2, NAA15, ARF4, ADSL, RAB2A, KRT14, LRRC47, LGMN, PRKAG1, VASP, SEC13, PSMD14, HP, NCKAP1, TPP2, MSTO1, COPS7B, PCYOX1L, CSF1R, RHOG, RAB5C, F5, ADGRE1, SIPA1L1, FEN1, PCDH12, ACTA1, ASS1, SNRNP40, POLR2C, ABCA13, CKB, CST3, PRKCB, GAPDH, SACM1L, CTSD, KTN1, EEA1, NFASC, PDHB, OLFM1, EXT2, F13A1, RAB7A, NF1, OAT, PAK1IP1, PNP, CCT6A, SCFD1, TPM3, LASP1, DDI2, TBC1D24, PABPC1, NAXE, PDIA4, MYO1F, GPNMB, IDUA, PPP6C, PTGR1, MCM5, NEK9, PSAP, OLA1, VLDLR, CBR4, MTMR9, GART, MDH2, OLFML3, PCYT1A, ST3GAL1, PRCP, GSTM2, NCSTN, STAT1, ACTR3, GRN, LDLR, GMPPA, WASHC4, DENND10, VPS52, ELP1, BAG6, PGM3, CREG1, FARSB, GSTP1, MMP2, ALDH6A1, SMC1B, PPP1R7, VCAN, STXBP5, SAMHD1, MYO1E, RTN4, CAST, TBCD, SF3B3, MSN, CENPE, RNF213, EIF3C, COMMD8, SH3GLB1, HTRA1, RPS11, EHD1, ATP6V1A, ARSB, RAB3GAP2, NUCB1, SFPQ, ARFGEF2, ARRDC1, LSS, RPL27A, MYBBP1A, FAT3, NT5DC3, DYNC1I2, RRBP1, FTO, PSMD2, A2M, GPI, ECE1, ARF5, FMNL1, FLAD1, SYNJ1, S100A9, NIBAN2, ACTR1A, ALDH1L1, RENBP, FERMT2, OSBPL11, CDC42, PPP1CC, EFEMP2, CSNK2A1, ARHGAP1, VPS37C, TPM1, GAA, ACTR10, NRAS, AARS1, SRSF7, ANXA11, CC2D1B, LAMTOR1, EEF1A1, PTPRE, UQCRC2, ARF1, EIF3B, UAP1L1, EIF3L, PPP2R5A, RPL4, PSMG2, EIF4A1, PSMA7, ADRM1, COPB2, ZFPM1, RPS15A, ANXA5, HSPA4, GALT, RPS19, INPP5B, CTSK, SEMA4G, PTER, TLN1, ARMC8, SCLY, MAPKAPK2, PCSK5, VPS29, PPP2CB, KIF5B, EIF3D, ADAM17, ATXN10, CNTN1, GLRX3, UAP1, CSK, DOCK7, TALDO1, AP3B1, MYO1C, PARD3B, MVB12A, GSTO1, DNAJB11, PFKL, DDX1, GET3, RBBP4, GMDS, FAM20C, NIBAN1, P4HA2, ITPR2, VPS33A, PYGM, LRP6, WAS, SAR1A, BABAM2, INPPL1, PDIA3, HK1, PSMC2, CNDP2, AKR1A1, BPGM, ITGA2, VPS13C, MTR, EXOC6B, SNX2, FGB, LYN, GUSB, ITIH4, C8A, VPS50, CP, ARCN1, RNMT, RPS9, PPME1, SBDS, NCOR2, SETBP1, USP14, CDC42BPB, LPL, UBR4, RPS2, DPP7, GORASP2, ATIC, TSKU, ARF6, DCXR, SMG1, IPO4, FUS, GNB4, ACADM, PPP2R2A, TRIM28, TUBB6, MAN2C1, PCBP1, AP5Z1, UBE4B, DNAJB1, ACAA2, WDR4, ALDOB, KLC4, UBE2V1, CAPRIN1, COL2A1, RPL5, VPS53, SMARCD3, DOK3, TRIP10, HEXA, MAP4, GSN, USP5, SERPINB6
